Paper: PMC2386488
Source: Rummagene, which extracts columns of genes from supplementary tables. Genes are given as human symbols even where the study used another organism, and not in the table's order.

Column: 1471-2164-9-199.nxml--Symbol
Caption: functions known to be associated with schizophrenia such as neurotransmission, myelination and neurodevelopment (Table **3**)  Genes with significantly altered expression in the STG in schizophrenia according to functional groupGRIN2BGRINAGRIP2SLC5A7IPLA2(γ)LIN7BSYT7HRH3DNAH10PCLOAscbg1DAB1ATBF1NEDD8NTNG1SEMA5APIK3R1CNTNAP1CACNG2VSNL1FXYD1APBA2FXR2LBA1PGAM1PACSIN3RTN2SSTRGS4E2F17h3OR7E47POR7E19P
Genes (28): SLC5A7 VSNL1 NEDD8 ZFHX3 SEMA5A FXYD1 DNAH10 E2F1 PIK3R1 FXR2 HRH3 GRINA RTN2 DAB1 APBA2 PACSIN3 TRANK1 CNTNAP1 RGS4 NTNG1 GRIP2 SST CACNG2 GRIN2B PCLO LIN7B SYT7 PGAM1
